Gene lists read by software from the paper's tables and supplementary files (Rummagene). Names were converted to human gene symbols, whatever the organism studied; row order is not kept.

Genes (13): ACADL, ACOX1, ACTB, CD36, GAPDH, LDLR, LIPC, LIPE, PPARA, SLC27A2, SLC2A4, SREBF1, UCP1
Column: PPAR2012-546548.nxml--Gene
Caption: (TaKaRa Biotechnology Co., Ltd, China). Primers and the sequences for PCR are shown in **Table 1**  Primer sequences used in the RT-PCR analysisCD36ReverseSRACPT1aCPT1bAOXHSLLIPCLDLRSREBP1AdiponectinVLCSUCP1LeptinACADLGLUT4PPARαPPARγPPARδGAPDHACTB36B4

Genes (9): ACADL, ACOX1, LDLR, LIPC, LIPE, SLC27A2, SLC2A4, SREBF1, UCP1
Column: PPAR2012-546548.pdf-0-SRA

Paper: PMC3486420
